Paper: PMC11013954
Source: Rummagene, which extracts columns of genes from supplementary tables. Genes are given as human symbols even where the study used another organism, and not in the table's order.

Column: v319.xml-Table_1-GWAS
Genes (24): NTN4, EBF1, TGFB1, FTO, CHEK2, BABAM1, MYC, MAP3K1, TERT, BRCA2, LSP1, ADH1B, ZNF365, TCF7L2, TOX3, MAP3K9, ANKLE1, ADAM29, CASP8, ESR1, PEX14, FGFR2, TGFBR2, LGR6
